Paper: PMC4065696
Gene lists read by software from the paper's tables and supplementary files (Rummagene). Names were converted to human gene symbols, whatever the organism studied; row order is not kept.

Column: IJPEDI2014-636238.nxml--Cytokines
Caption: 0.52; IL-13: 34.55 ± 17.51 pg/mL versus 29.39 ± 10.12 pg/mL (P = 0.40)) (**Table 2**)  Cytokine expression in study group with SPT positive for one or more food allergen and control groupIFN-γIL-2IL-4IL-6IL-10IL-12p7IL-13IL-17A
Genes (6): IL10, IL13, IL17A, IL2, IL4, IL6
